Paper: PMC10338377
Source: Rummagene, which extracts columns of genes from supplementary tables. Genes are given as human symbols even where the study used another organism, and not in the table's order.

Column: mmc1.xlsx-Table_S1-Temporally_Regulated_Genes_in_Brown_Adipogenesis
Caption: Multimedia component 1
Genes (424): ABCA1, ABCA6, ABCA8, ABCC1, ABI3BP, ACACA, ACACB, ACER3, ACLY, ACSF2, ACSL1, ACSL4, ACSL5, ACSS2, ACTB, ACTG1, ADAMTS1, ADAMTS2, ADAMTS6, ADAMTSL1, ADH1B, ADIPOQ, ADIPOR2, AHNAK, AKR1C1, AKR1C2, AKR1C3, ALCAM, ALDH1L1, ANGPTL4, ANK2, ANKRD1, ANLN, ANO6, ANXA2, ANXA5, APOE, APOLD1, AQP7, ARHGAP22, ASPM, ATL2, ATP8B1, AXL, B2M, BCL2, BCL6, BICC1, BMERB1, C12orf75, C19orf12, C1R, C1S, CACNA1C, CALD1, CALR, CALU, CAMK2D, CAV2, CAVIN1, CCBE1, CCDC80, CCN1, CCN2, CCND1, CD248, CD36, CD44, CD81, CDH11, CDH13, CDH2, CEBPD, CEMIP, CENPF, CEP126, CFD, CFL1, CHAD, CHI3L2, CIDEC, CKAP4, CLIC1, COL1A1, COL1A2, COL3A1, COL4A1, COL5A2, COL6A1, COL6A2, COL6A3, COPS8, CREB5, CRIM1, CRLF1, CSAD, CST3, CTSC, CXCL12, CYB5A, DCBLD2, DCLK2, DCN, DDAH1, DDIT4, DECR1, DGKI, DIAPH3, DKK1, DOCK10, DOCK11, DOCK5, DPYSL2, DSP, DST, DYNC1H1, EBF1, ECHDC1, EDIL3, EEF1A1, EEF2, EFEMP1, EGFR, ELOVL5, ENO1, EPB41L3, EXT1, FABP4, FADS1, FADS2, FAP, FASN, FBLN1, FBLN2, FBN1, FGF7, FHIT, FHL1, FHL2, FKBP5, FLNA, FLNB, FMN2, FN1, FOSL1, FOXO1, FRAS1, FRMD5, FRMD6, FST, FSTL1, FTL, G0S2, GAPDH, GBE1, GHR, GIPR, GLI2, GLRX, GPAM, GPATCH11, GPD1, GREM1, GRN, GSN, GSTP1, H2AZ1, HECW2, HEG1, HERC4, HHIP, HILPDA, HK2, HMGA2, HMGCS1, HNRNPA1, HSD11B1, HSDL2, HSP90AA1, HSP90AB1, HSPA1A, HSPA5, HSPA8, HTRA1, IDH1, IER3, IGF1R, IGFBP3, IGFBP4, IGFBP5, IGFBP6, IGFBP7, IL17RE, IL1R1, INHBA, INSIG1, IRS2, ITGA7, ITGBL1, ITPR2, KANK1, KAZN, KCNK2, KCNQ5, KIRREL3, KLB, KLF12, KPNA2, LAMA2, LAMA4, LAPTM4A, LBHD1, LBP, LDB2, LGALS1, LGALS12, LIMCH1, LIPE, LMNA, LMO3, LMO7, LOX, LOXL2, LPAR1, LPCAT3, LPIN1, LPL, MAML2, MAP1B, MAP4K4, MAPK10, MARCKS, ME1, MFAP5, MGP, MGST1, MICAL2, MKI67, MKNK2, MLXIPL, MME, MMP1, MMP2, MORF4L2, MRC2, MT1X, MTHFD1L, MVD, MYH9, MYL12A, MYO10, MYO1E, MYOF, NAMPT, NAV2, NCKAP5, NEGR1, NEK7, NEXN, NGF, NID1, NLGN1, NNMT, NOVA1, NPM1, NR1H3, NRCAM, NREP, NRG1, NTN4, OOEP, OSBPL11, P4HB, PALLD, PALMD, PAPPA, PCK1, PCOLCE, PDE3B, PDE7B, PDGFRB, PDK4, PID1, PIK3R1, PKM, PLAAT3, PLEKHA7, PLIN1, PLIN4, PLPP3, PLXNA4, PNPLA2, PNPLA3, PPARG, PPARGC1A, PPARGC1B, PPFIBP1, PPIB, PPP2R5A, PRDX1, PRG4, PRIM2, PRKAG2, PRKAR2B, PRKCA, PRKD1, PRKG1, PRKN, PRR16, PRRX1, PRUNE2, PRXL2A, PSG4, PSMA1, PTGIS, PTK2B, PTPRJ, PTX3, QSOX1, RACK1, RAN, RASAL2, RASSF4, RBMS1, REV3L, RFX8, RHOBTB3, RPL10, RPL15, RPL19, RPL28, RPL29, RPL41, RPL8, RPS15, RPS18, RPS19, RPS3, RPS4X, RTN3, S100A11, S100A6, SAT1, SCARA5, SCD, SEMA5A, SERPINE1, SERPINE2, SERPINF1, SH3PXD2B, SH3RF1, SH3RF3, SIK2, SIPA1L1, SLC7A6, SLC7A6OS, SLC8A1, SLIT2, SLIT3, SMAD3, SMC4, SMS, SMURF2, SORBS1, SORBS2, SORT1, SOS1, SOX5, SPOCK1, SREBF1, SRGAP1, SRGN, SRPX, SRPX2, SSBP2, STC2, STK32B, SULF1, SVEP1, SYNJ2, TAGLN, TBC1D16, TCEAL4, TFPI, TGFBI, TGFBR3, THBS1, THSD4, TIMP1, TLE1, TMEM135, TMEM164, TMSB10, TMSB4X, TMTC1, TNFRSF11B, TNFRSF12A, TNS1, TOP2A, TPM1, TPM4, TPT1, TSPAN5, TUBA1B, TUBA1C, TUBB, TUBB4B, TXNRD1, UBB, UBC, UBE2S, UGDH, USP53, UVRAG, VCAN, VEGFC, VIM, VKORC1L1, ZBED3, ZBTB16, ZEB1, ZEB2, ZFP36L2, ZNF589

Column: mmc1.xlsx-Table_S2-Temporally_Regulated_Genes_in_White_Adipogenesis
Caption: Multimedia component 1
Genes (569): AACS, ABCA6, ABCD2, ACACB, ACADVL, ACER3, ACO2, ACSF2, ACSL1, ACSL5, ACSS2, ACTB, ACTG1, ADAM10, ADAM33, ADAM9, ADAMTS12, ADAMTS14, ADAMTS15, ADAMTS6, ADAMTSL1, ADD3, ADH1B, ADIPOQ, ADK, ADM, AFF3, AHNAK, AHRR, AIFM2, AK5, AKAP13, AKR1C1, AKR1C2, AKT3, ALCAM, ANGPTL4, ANKRD28, ANO6, ANPEP, ANTXR1, ANXA2, AOC3, APBB2, APMAP, APOE, APP, AQP7, ARHGAP20, ARHGAP21, ARHGAP22, ARHGAP24, ARHGEF28, ARID5B, ARMC9, ASAP1, ASAP2, ATL2, ATP13A3, ATP5MC3, ATP8B1, ATXN1, AXL, B2M, BACH1, BASP1, BBS9, BCAT1, BCL6, BDNF, BICC1, BMERB1, BMPER, BNC2, BTG1, C14orf180, C19orf12, C1R, C6, CACNA1A, CACNA1C, CALCRL, CALD1, CAMK1D, CAMK2D, CAPZB, CARMIL1, CAT, CBLB, CCBE1, CCDC80, CCN1, CD109, CD36, CD44, CD63, CDH18, CDK14, CDK17, CDK6, CDO1, CEBPD, CEMIP, CEP170, CFD, CHCHD10, CHI3L2, CHST11, CIDEC, CLMN, CLTC, CNTLN, CNTNAP3B, COL1A1, COL1A2, COL3A1, COL4A1, COL4A2, COL5A1, COL5A2, COL6A1, COL6A2, COL6A3, COL8A1, COLEC12, COPS8, CPEB2, CREB3L2, CREB5, CRIM1, CSAD, CSGALNACT1, CST3, CUL4B, CYB5A, CYP1B1, DCBLD2, DCLK1, DCLK2, DCN, DCXR, DDAH1, DDIT4, DDR2, DECR1, DGAT2, DGKI, DHFR, DIAPH2, DLAT, DNAAF9, DOCK1, DOCK10, DOCK11, DOCK2, DOCK5, DOCK7, DPYD, DPYSL2, DPYSL3, DST, DUSP1, DYNC1H1, DYNC2H1, ECHDC2, EDIL3, EGFR, EHBP1, ELMOD3, ELN, ELOVL5, EML4, ENAH, EPS8, ERBIN, ERC1, EXOC4, EXT1, FABP4, FABP5, FADS1, FADS3, FAM110B, FAP, FASN, FBLN1, FBN1, FBXL7, FER, FGF2, FGF5, FGF7, FHIT, FHL2, FKBP10, FKBP5, FLNA, FLNB, FMN2, FMNL2, FN1, FNDC3B, FOXO1, FOXP1, FRAS1, FRMD5, FRMD6, FRMPD4, FUT8, FYN, FZD4, G0S2, GALNT5, GHR, GLI2, GLI3, GLIS1, GLIS3, GLS, GLUL, GPAM, GPATCH11, GPD1, GPI, GPNMB, GPR176, GPR39, GRB10, GREB1L, GREM1, GREM2, GRIK2, GRIN2A, GRK3, GRK5, GSN, GSTK1, HDAC9, HECW2, HILPDA, HIP1, HK2, HMGA2, HSD11B1, HTRA1, ID3, IDH1, IGF1, IGF1R, IGFBP4, IGFBP5, IL17RE, INHBA, INPP4B, INSYN2B, IQGAP1, ITGA11, ITGA7, ITGB1, ITGB8, ITGBL1, JAZF1, KANK1, KAZN, KCND2, KCNIP2, KCNK2, KCNMA1, KCNQ5, KIF7, KIRREL3, KLB, KLF12, KLHL20, LAMA2, LBP, LDB2, LGR4, LIMA1, LIPE, LMO3, LMO4, LMO7, LOXL3, LPAR1, LPCAT3, LPIN1, LPIN3, LPP, LRMDA, LRP1B, LTBP1, LURAP1L, MAGI1, MAGI2, MAML2, MAN2A1, MAOA, MAP1B, MAP4K3, MBNL1, MCU, MDGA1, MDH1, MED13L, MEF2A, MEIS2, MFAP5, MGAT5, MGST1, MICAL2, MLXIPL, MME, MMP16, MMP2, MRC2, MRTFA, MSRB3, MXRA8, MYH9, MYO10, MYO1B, MYO1E, MYO9A, MYOF, NAALADL2, NAV2, NAV3, NCKAP5, NCOA3, NEDD4, NEGR1, NEK10, NEK7, NF1, NGF, NID1, NLGN1, NNMT, NOVA1, NPAS2, NR1H3, NREP, NRG1, NTM, NTN4, NTNG1, NXN, OSBPL3, OXR1, P4HB, PALLD, PALMD, PAM, PAMR1, PAPPA, PAPSS2, PARD3B, PARP8, PBX3, PC, PCK1, PCNX2, PCOLCE2, PDE3B, PDE4B, PDE4D, PDE5A, PDE7B, PDGFC, PDGFRB, PDK4, PDZRN3, PEAK1, PECR, PGM1, PID1, PIK3R1, PKDCC, PLAAT3, PLCB1, PLCB4, PLEC, PLEKHA5, PLIN1, PLIN2, PLIN4, PLPP3, PLTP, PLXNA4, PNPLA2, POSTN, PPARG, PPARGC1A, PPFIA2, PPFIBP1, PPP1R12A, PPP2R5A, PRDX6, PRELID2, PRG4, PRICKLE1, PRIM2, PRKAG2, PRKAR2B, PRKCA, PRKD1, PRKG1, PRR16, PRRX1, PRXL2A, PSD3, PSMA1, PTGIS, PTPN13, PTPN14, PTPRK, RAD51B, RAI14, RASA2, RASAL2, RASD1, RASSF4, RBFOX2, RBPJ, RBPMS, RETSAT, REV3L, RFTN2, RFX8, RGS7, RHOB, RIMS2, RIPOR3, RND3, RNF112, RNF24, ROBO2, ROR1, RPL18A, RPL26, RPL37, RPLP1, RPLP2, RPS12, RPS2, RPS21, RPS27, RPS28, RPS6KA2, RRBP1, RUFY3, RUNX2, SAMD4A, SASH1, SAT1, SCD, SCN3A, SEC24D, SEMA5A, SEPTIN9, SERPINE1, SERPINE2, SERPINF1, SGIP1, SH3D19, SH3PXD2B, SIK2, SIPA1L1, SLC22A5, SLC25A18, SLC4A7, SLC7A6, SLC8A1, SLIT3, SMAD3, SMURF2, SMYD3, SND1, SNED1, SNTB1, SOCS5, SORT1, SOX4, SOX5, SPOCK1, SPON2, SPRED1, SPRY1, SRGAP1, SRPX, SRPX2, SSBP2, ST6GALNAC3, STAT1, STC2, STOM, STXBP5, SUPT3H, SYNE1, SYNJ2, SYT1, SYT14, SYTL2, TALDO1, TANC2, TBC1D16, TBC1D19, TCF12, TCF4, TENM3, TGFBI, THRSP, THSD4, TIMP2, TIMP3, TJP1, TLL2, TMEM135, TMEM164, TMSB4X, TMTC1, TNC, TNS1, TOB2, TOX, TPM1, TPM4, TPST1, TRERF1, TRIO, TRPS1, TSC22D1, TSHR, TSHZ3, TSPAN5, TTC28, TTC3, TUBB, TUSC3, UACA, UQCRH, USP53, UST, VCAN, VCL, VEGFA, VEGFC, VEGFD, VIM, VKORC1L1, VMP1, VPS13B, WIPF1, WWTR1, XYLT1, YAP1, ZBED3, ZBTB16, ZBTB38, ZEB1, ZEB2, ZFAND3, ZFHX4, ZFP36L2, ZNF385D, ZNF521, ZNF589, ZSWIM6
